Source: Rummagene, which extracts columns of genes from supplementary tables. Genes are given as human symbols even where the study used another organism, and not in the table's order.

Genes (57): ABCC4 AKR1B1 AMY1B ATP6V1C2 BIRC3 C1QTNF1 C3 CCL2 CCL20 CD14 CFB CHI3L2 CLCA2 CRISP3 CTSS CYP7B1 EDN1 FIBIN GBP1 GLYATL2 ICAM1 IFNGR1 IGFL1 IKBKE IL22RA2 IL7R INHBA KLHL38 KMO KRT4 KRT6B LACC1 LRRC55 MMP13 MMP7 NFE2L3 NFKBIA OLR1 P2RY2 PGLYRP4 ROS1 SAA1 SCGB2A2 SEMA3C SGPP2 SLC15A2 SLC2A12 SLITRK6 SOD2 SPDEF STAC2 TF TNC TNF TNFAIP2 TNFAIP3 TNFSF15
Column: ol-19-03-2123.nxml--Gene_symbol
Caption: The effects of apigenin on modifying TNFα induced genes are presented in **Table II**  Differential whole transcriptome changes upregulated by TNF-α (40 ng/ml) and downregulated by apigenin (40 µM) in MM-468 cellsSymbolCCL2CXCL10C3PGLYRP4KMOAMY1BIL22RA2CFBABCC4IL7RROS1AKR1B1SAA1IKBKETNCMMP13SEMA3CCHI3L2KCCAT211SLITRK6BBOX1CTSS

Genes (21): ABCC4 AKR1B1 AMY1B BBOX1 C3 CCL2 CFB CHI3L2 CTSS CXCL10 IKBKE IL22RA2 IL7R KMO MMP13 PGLYRP4 ROS1 SAA1 SEMA3C SLITRK6 TNC
Column: ol-19-03-2123.nxml--Unnamed_1

Paper: PMC7038999
